Paper: PMC12137143 (part 2 of 2)
Source: Rummagene, which extracts columns of genes from supplementary tables. Genes are given as human symbols even where the study used another organism, and not in the table's order.

Column: 41586_2025_8878_MOESM1_ESM.xlsx-Table8-Supplementary_Table_8_Multi-localizing_proteins
Genes (1520): HORMAD2, MPHOSPH6, RRAS, PTTG1IP, TSG101, PPP1R7, DHRS4, UCHL5, HMGN4, PATL1, HUWE1, MRGBP, LSG1, TMEM177, PLIN2, EIF2AK4, SUFU, LDAF1, ECSIT, CDC34, PLCB2, CBX5, TSHZ2, IKBKG, UBR5, CWF19L1, PSMG2, AP1B1, POGZ, HAUS1, WEE1, TUSC1, PICK1, NUAK1, TUT1, DERA, STRADB, BLTP2, TSEN15, RPAP2, KANK3, ABCD3, ELAC2, RP2, TMEM25, KEAP1, PSMC1, RABGEF1, LRWD1, SCAF8, MPLKIP, IKBKE, OSBPL8, PPP2R1B, RCC1, RBMS2, TAF9, EPS15, CRTC2, BCL2L12, ADAM15, MIS18A, GFPT2, PBX3, CNOT1, SF3B3, TMEM181, EIF4ENIF1, DDX1, NOC2L, CARMIL1, GALNT16, ZMYM4, CAPZA2, CCNL1, ADAMTS12, CENPB, CCDC85C, ETV6, CENPI, ARHGAP17, HSPA4L, PABIR1, ZSCAN20, ACBD5, DDI2, RPL5, TNRC18, SET, ITCH, CEP131, SFR1, PARP10, FARSB, SLX9, APP, NUP153, GEMIN8, RCL1, SGO1, CAP2, WDR11, PSMD5, PTPRA, ST6GALNAC5, DNAJC2, LRRC45, CFAP410, COPS6, DDX23, HSPH1, VTA1, FAM111A, ATN1, ESRP1, CSDC2, TMEM258, POLR1E, AUTS2, SEC24C, PHF8, HES1, CCDC97, ZNF500, ACP1, MEMO1, PAK3, CSTF1, GAS6, SAMD1, ZMYM3, RPS6KA5, GFOD2, TADA1, GLI2, MAPK11, CAB39L, DYNLL1, CHMP1B, KIF11, IRF9, CPNE5, PSMD1, BCAM, ALDH1A3, TUBB, SYTL5, CNOT10, PGM2, ATP6V0A4, CDK9, ZBTB9, HMCES, INTS4, RPL35, CDC42EP4, ITGB3BP, RABEP2, PRAG1, GTF2H1, HIF1AN, CRYZL1, NPR1, TRDN, RAD50, FKBPL, IWS1, RPL26, HSPA2, ATF7IP, INTS7, C1S, EPN1, POLE2, GPS2, RBM5, RPP40, BCAS3, PSRC1, NME4, TP53, CDK4, MAST4, SLC38A9, TOE1, SRR, SEMA3A, CLP1, RAP1GDS1, BTBD10, MRI1, RAB27B, ERP29, PPP1R11, COL4A2, NOTCH2, PPFIA1, CCDC127, TAX1BP1, PPHLN1, FBLN5, SELENBP1, ERGIC2, METAP1, EDC4, WDR7, ADD2, RALY, ALCAM, MTR, CDCA4, CCAR1, TLK1, HOXC9, PDZD8, RHOBTB2, ABI1, AFF4, KXD1, CLEC16A, PCDHGB2, XRCC1, PPP2R3B, HSBP1, GFPT1, ERAP1, SYN2, PDZRN3, IQSEC1, TRIM33, EIF3M, CAPZB, STRN4, PHF20, SLC7A11, LENG8, PCDHB14, CAMLG, HTATSF1, RNF114, FAM9B, ZRANB2, INAVA, FBP2, CHP1, POLA1, TOPORS, CIC, RPA1, HSPA4, VPS36, SPAG1, PRX, EIF3G, ARL13B, IQCB1, ARHGEF12, LMAN1, SIRT1, DNPH1, MMP2, PPP2R3C, LSM3, SOCS4, OSBPL2, CEBPZ, MIGA2, WDR26, ITPR3, EME1, EXTL2, XAB2, GAS2L1, AKR1C1, RNH1, TOM1, MORC2, SLC1A3, ANKRD49, KLHDC8B, SMURF1, APPBP2, PLCD1, SLF2, TGFBR3, DDX24, QTGAL, TNKS, RYBP, YAP1, TSLIG3B, GCSH, MAPK10, MCRS1, ZNF397, KCTD15, TENM2, MGAT5B, CLTC, DHRS2, PRPS1, AMDHD2, RFC2, INPP5A, WASL, SHMT1, FGF1, CA10, EHD2, CCDC93, COPS7B, COPS2, PSMB8, DYNC1I2, POT1, NAA25, CUL4A, P3H3, HDAC3, FBXL20, PHKG2, NARS2, RIPK2, PPP4R2, ANKRD13D, ZNF395, PIK3CD, UBE2I, RFWD3, NTPCR, STN1, TTK, RAD23B, RNASEH1, MPP1, NOAZFP, CENPC, GMEB2, ATP13A3, PABIR2, EIF4G1, BRD7, ATP6V0A2, ANXA9, HINT3, ADRM1, ATXN7L1, CTTNBP2, NEDD1, HSF1, XRN1, RNF167, U2AF2, NUBP2, SOCS6, JARID2, GEMIN7, COLGALT1, PRKCI, GPS1, ANK3, ENSA, TRIM11, RC3H2, BOD1L1, CUL2, TRPM4, STMN2, STEAP3, C19orf25, CILK1, NUDT8, HMMR, ATP6V0D2, ANKRD11, CEP85, CCSER2, BAG6, TRMT61B, GRAMD1C, NEDD4, GOLGA3, KLHL41, CRYBB3, NEU3, CREB3, NUDC, ZFAND2B, BBS2, GIGYF1, RNF216, SYNJ2, MICAL3, AP2A1, SNX9, RPS8, PAXBP1, RPS2, ZNF398, GTF2I, RNF13, EPC2, SF1, ZMYM2, THADA, APLF, TUSC2, DCTN3, MCEE, NXPE3, ACTL6B, ORC4, KANSL1, WDR6, TBP, PEAK1, MAGI1, CLNS1A, ELL2, CNOT9, LRRC40, SRSF3, RPS19BP1, FLT4, RGS3, WDFY2, RABEP1, ICE2, FKRP, PCGF3, FYCO1, SPAST, TBL1XR1, LAMTOR5, SMAD4, ARPC1B, KLHDC3, PSMB10, TAF3, TRIM35, WDR77, PCP4, DNM3, MFN1, CYLD, WDR48, CIZ1, PRR12, ZSCAN18, HSF2, TRAF4, CHD9, THUMPD3, SWSAP1, YEATS4, NAP1L1, ITPA, WDTC1, PRPF3, RNF7, RPS14, DCP2, EP300, PSMD8, RING1, SKA1, NOTCH3, VPS50, GIT2, TRMT112, ARL3, CTSC, COMT, SNW1, TBC1D2, SRP54, KLHL22, GIT1, CTSL, UBAC1, NOB1, FBRS, SRP14, ARNT, ZNF451, LUC7L, ZNHIT1, SEPTIN8, HSP90AA1, STX6, ZAR1L, CNOT2, RNF25, FOXK1, PRPF39, DCTN2, NQO2, ATOSB, SMARCA5, GAB1, HDDC3, AMOT, NSF, MAPK3, GTF2A1, UBR7, STAT5A, PHAF1, INTS3, ANAPC1, COIL, KANSL3, TDRKH, SECISBP2L, CDC40, ASCC2, CENPE, DDX11, TXNL1, ACIN1, COPS9, KMT2B, PSMB9, NAP1L3, GYS1, CENPQ, DGKD, PJA1, KIF18A, OSMR, PRPF8, MED7, FOXJ2, SUPT20H, NECAP2, VIRMA, OGDHL, TAF7L, TOP3B, IL7R, CLTCL1, MPP7, PPP1R16A, HGH1, AMPH, SAFB, VPS13C, BCOR, CNST, LDB1, MLLT10, SNAPIN, HDIP1, HMGN5, CBLB, COL1A1, YKT6, XRCC5, TYW1, SAP18, RELB, SAP30BP, LRR1, AAMP, MAP2K2, DCAF16, UTP20, CADM1, FLYWCH2, L3MBTL2, POLR1A, DGKA, NCOR2, ITPKC, ZFYVE16, FANCG, EXOC6B, ZNF696, BIRC2, SLC12A7, GTF2E1, MGA, IFT70A, WDHD1, MEX3B, MAEA, DOLK, UPP1, SERBP1, MRAS, KAT5, FBXL3, USP20, ATAD5, PNMA6A, LECT2, NDN, C1orf226, DHX37, SUCO, ELL, MYO1E, SOCS5, FOXK2, SH3BP1, AAK1, NISCH, RPL30, CDK1, PPM1G, ZNF114, IER5, RNF34, C18orf21, JADE1, PIGO, OSGEP, ESRRA, SNX18, CTNNBL1, GTF2A2, PNKP, GSK3B, CDC5L, XPO6, CTIF, FKBP15, ZNF511, MEIS2, KPNA6, VMA22, GLIPR1L2, DDX6, COPS4, P4HA1, RPL37A, ZC4H2, PSME4, GPATCH2, RNF213, ZSCAN31, STX16, EIF1AD, OTUD5, KCTD10, CD2AP, RUVBL2, MSL3, P3H2, AJUBA, SLC43A3, CCT8, RPL28, PAGE1, MAP3K6, PGP, COPS5, YJU2B, SPEN, RAB11FIP2, PPT1, C1QTNF1, BLMH, EIF3B, POLR1G, TCOF1, IFT81, TERF1, SMAP1, GALNT9, GAREM1, TAF4, SYDE1, DTNBP1, HIRIP3, SPIN4, CDC37, PCDH1, ASXL2, CHD1L, CST6, UBE2E2, CENATAC, TCF4, MRRF, ACOX3, IQSEC2, TXNL4A, DHX16, SNAP29, RTCA, CPEB4, SPATA6, PLOD2, TNFAIP1, STXBP3, C3orf38, TJAP1, SYNPO, TRERF1, TP53TG5, CSNK2A1, THOC7, CUL4B, ME1, DLG1, CENPO, SACK1D, CAB39, UBXN2A, MPO, SNX25, E2F6, LSM14A, EXOSC4, SYTL2, STK38, G3BP1, MSTO1, PSMC5, LSM4, ZMYM6, ACTR6, PSMB5, POLR2D, PHF21A, ELL3, PMF1-BGLAP, COPS8, CARS1, FCHSD1, TSR3, GID4, ZBTB20, EIF4A3, AKAP9, LUC7L2, RAD23A, TNPO3, PSMD12, TTC39B, ZCCHC8, TAF8, TAPT1, BAG1, CNOT6L, RPS5, TOLLIP, NAA50, APLP2, C1GALT1C1, DBT, FAM219A, KAT7, CSPP1, FCHO1, STX8, OBSCN, RPP25L, CDC20, TNKS2, MAP2K4, RNF111, HES6, MAPKAPK5, SDSL, BRD8, ALKBH5, KMT2E, CENPT, TUT4, LIG4, TRRAP, DCP1B, TRIM29, MAX, KISS1, INO80, TRAF2, CNOT12, SEPTIN4, MEPCE, RPS17, WIPI2, MAGEE1, PSMD3, ZNF174, RTF1, RAB12, COPS3, IRF2BPL, PARD6B, TPBG, RNF166, VPS13B, MAP3K7, AFDN, NECTIN2, DTWD2, VHL, ABL2, RALYL, MAPK13, PRR14, SSX4B, CDK16, EDC3, FBXO46, OFD1, MAGED2, GLCCI1, SMAD2, IFT22, TSLIG3A, ZDHHC18, ARHGEF40, EXOC4, RFC3, TANK, LSM2, TNK2, EIF4E, SUPT5H, USP27X, ASB7, USP13, SGF29, NCKAP1, KAT2B, PSMD13, JMJD6, YAF2, H1-4, SLC35F6, ZNF462, PHF20L1, RO60, IFT43, SNRNP200, PBXIP1, WBP11, ERH, STK24, FAM120A, AP2A2, SPTLC3, BACH2, LURAP1, CTC1, CLUH, TAF5, EDRF1, DDX42, ZNF622, COL1A2, YY1, DHX8, PSPC1, ARHGEF10, PPP4R3A, CDCA7L, KDM6A, RPL18, DMAP1, TBCK, RPS10, WRNIP1, QTRT2, STXBP4, TSLIG2, DNAJC7, STAG2, PPP4R1, SAAL1, STRN, VCP, PARP14, HSD17B4, NKIRAS2, SKP1, HECTD1, TNFRSF9, MOV10, PCGF1, LZTR1, LIG1, VPS45, DOCK5, GEMIN5, TMEM68, PSMA1, RHOBTB1, MTUS1, INO80C, POLA2, FBXO5, TBL1X, MIDN, USP43, ITSN2, PRDX3, LRRC15, CCDC9, RAB8A, PSMC6, ACBD6, DCAF11, SORBS3, YPEL5, PAXX, DTL, PKN1, YBX3, ASAP3, AMOTL1, TUBG2, RPL13, PAAF1, RAC1, TEN1, ANAPC7, ZNF576, ING3, PRAME, SLC34A2, EEA1, BHLHE22, IKBKB, DNAJB1, RTCB, SHQ1, TAF7, KCNAB1, YBEY, PCIF1, AP1S1, PRKAA2, SNX8, HSPA12B, TUFT1, STIP1, PACSIN1, PPP1R2, PIK3C2A, SIK2, RSRP1, RPS7, CORO2A, CAP1, GYG1, LAMTOR2, HCFC2, DKC1, SYDE2, RAD17, PIP5K1C, SRPK1, P3H4, ARHGEF5, HBQ1, SCAF11, MAPK8IP3, GTF3C5, MRTFA, HSDL1, STRIP1, DAZAP1, GDI2, FEM1B, SNRPC, MLH3, TCEANC2, PIM1, WBP4, SRRT, FTSJ1, NFU1, KNSTRN, ATXN2, KMT2A, COLQ, CDC7, TSEN54, GFOD1, CBL, INTS13, PPIL3, PSMC4, SAMD4A, TGS1, PALB2, RRAS2, SLC39A6, CLASRP, NME1, PSMB7, KCTD9, LMF2, FABP3, SYTL3, SETD1B, TMUB1, PRMT5, DPH2, ATP6V0C, DNAJC17, WWP1, EAF1, RCOR3, GNL1, TPX2, SLC6A15, LRCH1, POP4, RALGAPA2, COPS7A, KIF2C, RHBDF1, PRMT1, FBXO10, FSD2, SNUPN, SERTAD2, ARPC1A, PPRC1, TONSL, DNAJB4, PLEK2, ABCF3, RUNX1, KPNA5, CCDC106, SLC46A1, UBR1, USP3, NR3C2, CRACD, GPC4, ARHGEF28, KRIT1, CDKN3, TADA3, SLC2A3, MNAT1, SNX27, HSP90AB1, PFDN2, COL16A1, PSMD14, ANKRD54, CSRNP1, DCUN1D5, KDM4A, CKS1B, VBP1, ZNF263, MBIP, RP9, EIF3CL, GON7, INPP5J, RCOR1, TSPYL6, ARPC5, HDGFL2, GSTM3, ATL2, DPY19L3, POM121, APLP1, IKZF2, NPLOC4, CRACDL, LPL, RPP30, RUVBL1, KIFAP3, ESS2, COL11A1, ANXA2, E2F4, LARP4, EEF1B2, PHF10, TUBA4A, FCHSD2, KIF1B, SF3B5, UMPS, NHSL2, MAD2L2, DCTD, PER2, PIK3R3, LARP1, BUB1B, BCL9L, RUNX2, FBXW2, IFT122, QRSL1, WDCP, RANGRF, PDGFD, IREB2, DTX3L, LSM7, PBX2, PFDN5, GMEB1, NIF3L1, KANK2, CTSA, TGIF1, MTPN, TASOR2, AGAP2, ATMIN, CPE, GFER, MRFAP1, UBAP2, RPP14, ASAP1, GON4L, NRBF2, LIMD1, PRKAR2B, MAB21L4, TRAF6, SCO2, NMT2, MAFF, DCTN6, COL5A1, TUBB3, DHRS12, COL8A1, APEX2, ASH1L, ARAP1, PRR11, SLTM, SERTAD4, RPL23A, HDLBP, SNAP47, OPTN, C9orf78, CLDND1, CENPF, BLTP3B, SH3PXD2B, DIXDC1, LIN37, ARHGAP10, PPP4R3B, CCDC102A, NCAPD2, USP25, KIF20B, SCRN1, NSDHL, KIF2A, BMS1, SPIDR, CREBBP, KATNB1, SPRYD4, TAF4B, AP3B1, RBM7, VARS1, RGS12, LAMTOR4, TAOK1, RRM2B, EFTUD2, PSTPIP2, SPC24, INO80B, NAF1, HRAS, WDR33, ARK2N, TFIP11, LAMTOR1, EPC1, RCBTB1, NUDT3, PHLDB1, DMBT1, FOXM1, ZBTB21, ZBTB7B, IGFBP5, TET2, DIS3, KIAA1671, CRIPTO, ACTR1B, NCOR1, CERKL, N4BP2L2, RPS15, PSMA4, RPL10L, STON2, DCP1A, GPATCH2L, KRI1, POP7, LAT2, DST, UQCC3, PIK3AP1, MBTD1, DCTN1, EML4, DYNLT4, NUP42, NKAP, ING4, EIF3D, COMMD9, SELENOM, MUS81, BAG3, SYTL4, FBXO30, HERC4, FBXW7, TUBB2A, PSAP, CGGBP1, GSK3A, SEPTIN3, NDC1, AQR, FIP1L1, TRIM24, KDM2A, ELFN2, BLOC1S3, TBKBP1, KLHL7, ACSL1, RABGGTB, RMDN2, LSM1, RPS11, RAB5C, GABARAPL2, TWF1, RAB40C, CPSF6, PPIL4, PSMD4, PSME3IP1, CDK12, PPIL2, WDR59, PITPNM1, POP5, VGLL3, MB21D2, DAB2, QSER1, ZNF689, FAM117B, ERCC3, HAUS3, RCOR2, POLD2, NKTR, WIZ, PSME3, JAZF1, POLR2F, HSPBP1, PPP2R1A, SKIL, FNTA, AK1, CRAT, UBTF, BLOC1S5, DHX38, EIF3H, AKAP11, TTC33, MAP7, WWC2, TIMELESS, RPL7L1, PRRC2C, TSEN2, AP1M2, RNF187, OIP5, RFC1, GPX8, MTHFD2, ZNF354C, DDB1, RUSF1, TMEM192, DBF4, USP51, NFX1, WASHC5, RNF146, PLEKHA4, PITPNM3, PHKA1, G6PD, LEO1, RBM22, MDN1, RPL14, STK11, PSMC3, URGCP, CDK5RAP3, RELL1, BORCS8, KANSL1L, ACOX1, CNOT3, CNOT11, RPS6KB2, CCAR2, CTSV, HDAC4, CHFR, MLLT1, P2RX6, ANP32E, SEPTIN6, NCOA4, SCEL, EP400, ANKH, WASHC1, EIPR1, NAA35, CHD1, UTP6, TAF6, TAOK2, AKAP5, MVB12A, NME6, LAPTM4A, CCDC117, THTPA, UBE2T, PCDH18, ATP6V1A, CRYGS, WBP2, METTL13, BMPR1A, CRY1, N4BP2, COL22A1, NUP37, MTDH, FBRSL1, STRN3, ARL14EP, NOS1, CFDP1, CRMP1, FXR2, IFT57, FEM1C, ARPC3, DROSHA, GEMIN2, SRP68, RSU1, LOXL1, VWCE, SUPT16H, TRIM27, SKI, SHOC2, ABHD17A, BRAF, CPS1, CENPH, GSKIP, RPP38, NFKB1, ATXN7L2, CSNK1D, TMT1B, BAZ2B, GTF2E2, MIOS, RFC5, PURG, NMD3, DGKE, NCK1, DEDD, RAD18, MED17, WIPF1, RRAGB, DOK1, ABTB1, KCNQ5, POP1, BTBD9, KCTD8, GTF2IRD1, GMNN, NT5DC3, PCDHA6, DZIP1, MPG, PSMA5, TMEM184A, SYNJ1, RPA2, TMEM39B, KDM1A, ENTREP3, MTO1, PCGF5, SNAPC1, DUSP16, SCN3B, G3BP2, NRIP1, INTS12, PSMA6, GPHN, GLMN, COL12A1, APBA3, DENND2B, ZNF638, HAUS2, SNX30, CACYBP, CCDC9B, PTAR1, RSRC1, UBXN8, CLTA, SPG21, OSBP2, DYNC1LI1, ZNF800, TMEM94, ZDBF2, DPH6, EEF1A2, AAGAB, GAREM2, INHA, SEC24B, MKI67, ATXN7, TRNAU1AP, KLK6, VGLL4, ATP11B, POF1B, RNPC3, CKAP2, ARL4D, SMG5, MXRA8, PCDHB5, AIP, DKKL1, PVR, FGF2, IER2, CLOCK, FBXL17, AKAP7, MYH15, TNPO2, SPINT2, XRCC6, MRPS10, ENO3, ACTR8, AGO3, SATB2, DTWD1, DAPK3, EPS15L1, GTF2H3, GPX1, TSSC4, MAP4K5, UBE3A, TSPYL1, PRKX, RRAGC, SEC24A, PIP4K2C, CENPN, MSI1, PSMC2, EXOSC5, SNTB2, APBA2, TBC1D2B, EXOC8, CUEDC1, AHNAK, TYSND1, RPS6KA6
